Source: Rummagene, which extracts columns of genes from supplementary tables. Genes are given as human symbols even where the study used another organism, and not in the table's order.

Genes (47): BCL2L12, BMPR1A, CSF1R, CCR4, FOXL2, FANCC, CD79A, CCNB1IP1, CYSLTR2, EXT1, HIF1A, FSTL3, FAT1, ACVR2A, ETNK1, CREB3L1, BAX, GLI1, CAMTA1, CBFA2T3, ATRX, CDH17, FGFR2, ASXL2, JUN, CHEK2, CTNND2, DGCR8, FCGR2B, ERCC2, CDKN2A, DDR2, FLCN, AKT3, GRIN2A, EPHA3, IGF2BP2, CNBD1, IRS4, BCOR, KLF6, KDM5C, EBF1, HOXD11, AR, ELF3, BRIP1
Column: 41698_2024_504_MOESM1_ESM.pdf-4-ABI1

Genes (47): CDK12, DDX10, ERCC3, AFDN, CBFB, DICER1, BTG1, ARID1A, EXT2, ISX, HIP1, IKBKB, CNBP, DAXX, ECT2L, KDM6A, ELF4, FOXO1, CCNC, KAT6A, BAZ1A, FAT3, EPHA7, CHST11, GRM3, GNA11, FUBP1, AXIN1, FANCD2, CUL3, BRAF, KMT2A, ARAF, HOXD13, FGFR3, CARD11, ATF1, ALK, FCRL4, CCR7, BCL3, BCORL1, ETV1, CD79B, CDKN2C, FLI1, CSF3R
Column: 41698_2024_504_MOESM1_ESM.pdf-4-ABL1

Genes (47): HLF, CTCF, CD209, CDC73, KDR, CARS1, EPS15, HOXA13, FUS, FANCE, EED, AMER1, BTK, ERCC4, CIC, CUX1, ARID1B, GNAQ, KMT2C, FGFR4, ITGAV, CBL, HRAS, FOXO3, FAT4, KAT6B, ELK4, BRCA1, EZH2, FLNA, DCAF12L2, FEN1, BCL10, ETV4, CCND1, AFF3, DNM2, IKZF1, DDX3X, CDK4, H3-3A, ATM, CDX2, AXIN2, BIRC3, CNOT3, BCL6
Column: 41698_2024_504_MOESM1_ESM.pdf-4-ABL2

Genes (48): CCND2, CD274, FH, CASP3, DCC, CRLF2, FES, KEAP1, COL2A1, GNAS, ERCC5, IL6ST, H3-3B, JAK1, AFF4, CXCR4, EGFR, CTNNA2, BRCA2, DDX5, CEBPA, ERBB2, BCL11A, ID3, FLT3, ANK1, BCL9, CBLB, ETV5, FAM135B, KAT7, CIITA, FOXO4, BIRC6, FBLN2, HMGA1, BUB1B, FANCF, DNMT1, ATP1A1, B2M, HOXA9, ARID2, ELL, GATA1, CDK6, CDH1, KMT2D
Column: 41698_2024_504_MOESM1_ESM.pdf-4-ACKR3

Genes (46): TRAF7, WRN, PLAG1, RECQL4, USP8, PRPF40B, NUP98, MSH2, MECOM, MYB, SRC, TAL2, SOCS1, PRDM2, SDHAF2, ZNF429, YWHAE, RUNX1, PPARG, ROS1, NSD3, RAF1, ZNF479, SKI, TSC2, TFEB, PTPN13, PATZ1, SGK1, STAG1, SETD1B, LRIG3, MYOD1, NCOA4, MAFB, SMARCB1, RHOA, TEC, POLE, NFATC2, TNFAIP3, PHOX2B, PTPRT, STK11, NOTCH2, MLF1
Column: 41698_2024_504_MOESM1_ESM.pdf-4-LCK

Genes (47): ZBTB16, MLH1, SDHB, STAG2, REL, PDGFB, VAV1, MED12, PIK3CA, SLC34A2, NUTM1, MYC, SH2B3, RUNX1T1, QKI, TENT5C, MALT1, PTPN6, NT5C2, RHOH, NCOR1, N4BP2, NFE2L2, SOX2, LEF1, TSHR, PREX2, SUFU, PPM1D, TNFRSF14, RANBP2, SRSF2, SMARCD1, RPL10, MSH6, TBL1XR1, WT1, POLG, PLCG1, LRP1B, SETD2, TRIM24, PSIP1, TGFBR2, NPM1, MAP3K13, ZNF521
Column: 41698_2024_504_MOESM1_ESM.pdf-4-KNSTRN

Genes (47): RAD21, SET, MDM2, LMO2, NRG1, SPEN, SFPQ, NF1, PTPRD, MPL, PMS2, PER1, TP63, XPC, TET2, POU2AF1, MYD88, RGPD3, PRDM1, PIK3R2, SMAD4, SMO, TCF7L2, RNF43, SSX2, PTK6, TMEM127, MAP2K2, ZMYM3, TAF15, TRRAP, PABPC1, PBX1, STAT6, WIF1, NTRK2, NKX2-1, RB1, SBDS, MTOR, RSPO2, MACC1, NBN, USP44, MGMT, PRKAR1A, SIX1
Column: 41698_2024_504_MOESM1_ESM.pdf-4-LATS1

Genes (47): PIM1, WNK2, TPM3, ROBO2, PHF6, NCOA2, SMARCA4, MDM4, MITF, SSX4, LPP, PCBP1, RBM10, TCL1A, USP6, SIX2, NOTCH1, MAP2K4, RSPO3, MYH9, PRDM16, XPO1, NSD2, POLD1, TSC1, SETBP1, NTRK3, PTPRK, RGS7, ZNF331, SFRP4, TFE3, SDHA, MRTFA, SND1, TNC, PRKCB, RAD51B, STIL, POU5F1, MUTYH, MAF, PTPN11, NF2, SPOP, TAL1, PALB2
Column: 41698_2024_504_MOESM1_ESM.pdf-4-LATS2

Paper: PMC10805867
